Paper: PMC8572778
Source: Rummagene, which extracts columns of genes from supplementary tables. Genes are given as human symbols even where the study used another organism, and not in the table's order.

Column: JCMM-25-10111-s002.docx-1-Variables
Caption: Genome Atlas (TCGA) database (http://cancergenome.nih.gov/abouttcga). The clinical data of patients are shown in Table **S1**  Table S1‐S2  Click here for additional data file
Genes (5): IDH1 FLG TP53 EGFR CIC
